Paper: PMC7055059
Source: Rummagene, which extracts columns of genes from supplementary tables. Genes are given as human symbols even where the study used another organism, and not in the table's order.

Column: 40104_2020_425_MOESM1_ESM.docx-1-Gene
Caption: × (German Landrace × German Edelschwein), which were randomly assigned to three groups of **1**  Additional file 1 Table S1. Chemical composition of insect meal from Tenebrio molitor L. Table S2. Characteristics of gene-specific primers used for qPCR analysis in liver and skeletal muscle. Table S3. Prececal digestibilities of amino acids in pigs fed isonitrogenous diets without (CON) or with 10% insect meal (IM10) for 4 weeks. Table S4. Up- and down-regulated genes in the liver of pigs of group IM10 compared with group CON.* Table S5. qPCR validation of microarray data for selected differentially expressed transcripts (FC > 1.2 or < − 1.2, P < 0.05) in the liver of pigs of group IM10 compared with group CON.* Table S6. Up- and down-regulated genes in the gastrocnemius muscle of pigs of group IM10 compared with group CON.* Table S7. qPCR validation of microarray data for selected differentially expressed transcripts (FC > 1.2 or < − 1.2, P < 0.05) in gastrocnemius muscle of pigs of group IM10 compared with group CON.* Table S8. Plasma concentrations of carnitine species of pigs fed isonitrogenous diets without (CON) or with 5% insect meal (IM5) or 10% insect meal (IM10) for 4 weeks. Table S9. Plasma concentrations of bile acids of pigs fed isonitrogenous diets without (CON) or with 5% insect meal (IM5) or 10% insect meal (IM10) for 4 weeks. Table S10. Hepatic mRNA levels of genes involved in fatty acid, cholesterol and bile acid synthesis in the liver of pigs fed isonitrogenous diets without (CON) or with 5% insect meal (IM5) or 10% insect meal (IM10) for 4 weeks. Table S11. Correlation analysis between significantly altered hepatic phospholipid parameters and significantly altered hepatic mRNA levels in pigs fed isonitrogenous diets without (CON) or with 5% insect meal (IM5) or 10% insect meal (IM10) for 4 weeks
Genes (52): ABRA ACTG2 ADAD1 APCS ARG2 ATF3 ATF5 ATP5MC1 BEST3 BTG2 CCL14 CISH CLEC4F CLK1 CUEDC1 CYP26A1 CYP7A1 DUSP6 ELOVL2 ENHO FADS1 FASN FCER1A GAPDH GBE1 GPA33 GPI GPRIN3 GTSF1 HAMP HMGCR ID1 IFRD1 JUN LDLR MVK OCIAD2 OLFM3 PDZD9 PFKFB3 RBP7 RPS9 SCD SDHA SLC6A8 SLPI SMAD7 SOX2 SQLE TAGLN TFRC VAV1

Column: 40104_2020_425_MOESM1_ESM.docx-4-Unnamed_0
Genes (19): ACTG2 ADAD1 APCS CCL14 CISH CLEC4F CUEDC1 CYP26A1 DUSP6 FCER1A GPRIN3 GTSF1 HAMP ID1 SLC6A8 SLPI SMAD7 TAGLN TFRC

Column: 40104_2020_425_MOESM1_ESM.docx-6-Unnamed_0
Genes (19): ABRA ARG2 ATF3 ATF5 BEST3 BTG2 CLK1 ENHO GBE1 GPA33 IFRD1 JUN OCIAD2 OLFM3 PDZD9 PFKFB3 RBP7 SOX2 VAV1

Column: 40104_2020_425_MOESM1_ESM.docx-9-Unnamed_0
Genes (9): CYP7A1 ELOVL2 FADS1 FASN HMGCR LDLR MVK SCD SQLE

Column: 40104_2020_425_MOESM1_ESM.docx-10-Unnamed_0
Genes (11): ACTG2 ADAD1 APCS CISH CYP26A1 DUSP6 GPRIN3 GTSF1 HAMP SLPI TAGLN
